Paper: PMC8385445
Gene lists read by software from the paper's tables and supplementary files (Rummagene). Names were converted to human gene symbols, whatever the organism studied; row order is not kept.

Column: Table_1.docx-0-Nuclear_genes_involved_in_LS_and_LS-like_disorders_1
Caption: (complex V), to produce ATP. An impairment in the ETC or its assembly complexes (**Supplementary Table 1**)  Nuclear genes involved in LS and LS-like disorders  Click here for additional data file
Genes (19): FOXRED1, NDUFA1, NDUFA10, NDUFA12, NDUFA2, NDUFA9, NDUFAF2, NDUFAF4, NDUFAF6, NDUFB8, NDUFS1, NDUFS2, NDUFS3, NDUFS4, NDUFS7, NDUFS8, NDUFV1, NDUFV2, NUBPL

Column: Table_1.docx-3-NDUFA4
Caption: (complex V), to produce ATP. An impairment in the ETC or its assembly complexes (**Supplementary Table 1**)  Nuclear genes involved in LS and LS-like disorders  Click here for additional data file
Genes (9): ATP5MK, COX10, COX15, COX8A, LRPPRC, PET100, SCO2, SURF1, TACO1
